Paper: PMC12776214
Gene lists read by software from the paper's tables and supplementary files (Rummagene). Names were converted to human gene symbols, whatever the organism studied; row order is not kept.

Column: tcr-14-12-8385-supplementary.pdf-1-Gene_name
Genes (25): ADAM30, BUB1B, RYR2, TRPC6, IL17RE, VPS13B, WNT2B, SYCP2, MICAL2, IQCM, ZGRF1, SLC26A7, TTC17, RNF20, P3H3, PRRC2A, MON1A, DHX57, SIGLECL1, MUC19, MYO5C, CPD, SMC6, ANO2, NANS

Column: tcr-14-12-8385-supplementary.pdf-2-Gene_name
Genes (34): PGS1, SEMA4C, MFHAS1, PNISR, POTEF, INTS3, PPM1A, SORCS3, RAD50, NKPD1, SRSF9, TSPAN9, KNDC1, COL16A1, SUV39H1, SARDH, IST1, SF3A3, NFIB, TINF2, OSBP2, GGT5, DLEC1, PLXNC1, ARL3, SLC25A46, C12orf57, PDIA2, SLC4A1, IQCF1, IL15RA, HECTD1, EEF2, SCARF2

Column: tcr-14-12-8385-supplementary.pdf-3-Gene_name
Genes (34): MAGEB3, EXTL3, BTBD2, ABCA7, DMRT2, SLC25A12, NAV1, MTUS2, REV3L, KRT1, PKP3, MYO18B, EML2, KRT10, RALY, LRP8, SAXO1, PLCB2, UACA, PPRC1, NXPE2, TOP2B, KRT2, JMJD1C, MORC2, COG2, SPTBN5, CAPN2, EPB41, ARHGEF3, CTSE, MIB2, FN1, MISP

Column: tcr-14-12-8385-supplementary.pdf-4-Gene_name
Genes (33): USP44, PKDREJ, RAB4B, SPEN, ST14, GDAP2, SH3TC2, GDPD4, ROCK2, RGS14, TAF11L10, DNAH9, SPRED1, MXRA5, SACS, AK9, TOGARAM1, TNFRSF12A, ARHGEF33, H1-3, GRID1, ORC5, MGA, LAMA5, APBB1IP, TTBK2, ROS1, KRT9, TTC34, DOCK7, NAV3, PTH2, DLGAP3

Column: tcr-14-12-8385-supplementary.pdf-5-Gene_name
Genes (34): ACAD8, BSN, COBL, WDR87, KRT5, RASGRP1, GCFC2, POLK, CDHR5, STARD9, HS3ST5, BUB1B, ACACA, CKAP5, HEYL, CHD5, SCYL1, GART, PIGR, ROCK1, NCOR2, LRRC3, VMO1, MEGF8, ZNF133, IQGAP3, ERLIN1, ADARB2, GRM5, MYO7A, TTN, ZNF500, TRIM56, ARTN

Column: tcr-14-12-8385-supplementary.pdf-6-Gene_name
Genes (34): KLK11, SPIRE2, IWS1, SCYGR1, ATP2C2, PRRC2A, CHD9, KIF20B, PLEKHG5, ABI3BP, CNGB3, ITPRIPL2, GAB3, HMCN1, ZNF600, CDT1, KRTAP5-5, KRTAP4-12, SMG6, IL23R, UBR4, SYT13, NSUN7, KCNG4, CNOT1, SCRIB, EIF4G3, BAG1, GCN1, ATM, PLEKHG3, STAB1, PANX2, KIAA0825

Column: tcr-14-12-8385-supplementary.pdf-7-Gene_name
Genes (33): VAMP4, DDX28, TCF23, OTOF, INTS5, ZNF512B, DENND4B, PLXND1, CD40, PRR14L, BAZ1B, TANC2, BAZ2B, C10orf120, ATAD2, UNC80, SF3B1, INSYN2B, CACNA1C, PTPN4, PDCD11, ZNF34, TCF15, QSOX1, CATSPERT, NOTCH3, CIART, CEP250, MRPL30, SMC1B, IL31RA, KDF1, KANK2

Column: tcr-14-12-8385-supplementary.pdf-8-Gene_name
Genes (33): TCF25, B3GNT2, CT47B1, SCN11A, PLA2G10, FERMT1, CRYBG1, LCA5, CCAR1, ATMIN, SWT1, HK1, ASPN, ZNF148, KCNU1, LMLN, SPAG5, RANBP2, TET2, RPL22, BRD9, CEP78, GPR160, KIFC2, KDM1B, ALPP, DNAAF5, PCID2, SAE1, RBBP8, PABPC3, BCAS4, HKDC1
